Paper: PMC10938740
Gene lists read by software from the paper's tables and supplementary files (Rummagene). Names were converted to human gene symbols, whatever the organism studied; row order is not kept.

Column: 13072_2024_Article_529.nxml-Table_1-Gene_Name
Genes (7): CHAF1A DDB1 MSH2 MSH6 PRPF19 RAD23B TP53BP1
